Paper: PMC8009678
Gene lists read by software from the paper's tables and supplementary files (Rummagene). Names were converted to human gene symbols, whatever the organism studied; row order is not kept.

Column: elife-63512-fig5-data1.xlsx-Sheet1-Unnamed_1
Caption: Lists of all active genes, 2XPI, and 2XIn genes
Genes (682): AKR1C1, IGFBP7, E2F8, CALCRL, TBC1D8, MAN1A1, OSBPL3, PGF, ACOT11, CTSC, MTCL2, C1orf21, SRGAP3, S100A6, TRIB1, TRIB2, SNAI2, HMGA2, HMGB1, SH3PXD2B, PAMR1, BACH1, PTHLH, KCNN4, ARHGEF37, KDR, PLK3, EVA1A, EGFR, HECTD4, RHBDF2, MIDN, LRRFIP1, ATP2B4, KLRC2, MIDEAS, RAB40B, ARID1A, RIPOR2, LRATD1, RELL1, MICAL2, SBNO2, PAQR5, DDX56, TGIF1, AKR1C2, MGST1, TMEM40, CX3CL1, PDGFD, IL4R, PRMT8, KLF6, HOPX, WNT7A, KCNK15, JAG1, DNER, FMNL2, TIPARP, MIEF2, DRC10, S100A11, FAM241A, ZFP1, FGF9, FZD4, SEMA6A, IRF6, PAIP1, SVIL, MID1, KHDRBS3, ITGA3, PABIR2, RGS17, DDIT4, SDCBP, TRPA1, PPARGC1A, HMGB2, EPHA4, CORO1C, SMOX, FBLN1, SLFN5, NFIA, CEBPB, CDH11, SERPINE2, TFCP2L1, NCOA3, ANKRD18A, ARHGDIB, C21orf91, BCHE, DNAJB5, DMD, AVPI1, ZFYVE28, CD82, GSDME, NNMT, COL12A1, FADS2, TMEM65, TACC1, IQGAP2, CCN1, DUSP23, RASGEF1B, DYSF, SLC7A5, HCFC1R1, GDF5, MORN5, CPEB2, ACSL1, ZBTB41, PHLDB2, NRXN3, MID1IP1, TFPI, NR1D2, DSE, CRISPLD2, PFKP, IRAG2, PTPRU, RAP1GAP, NEK6, FKBP5, NR1D1, CHD3, KIF17, SCG5, RPS6KA5, ARHGAP21, SERPINB5, RNF4, TPPP3, USP2, NDRG1, GJB4, SOX9, FGF5, SYCE3, MTSS1, SESN3, MAST4, CITED1, HRH1, NINJ1, VDR, ADAMTS1, HEY1, EMP1, GPR176, ANXA1, ZFP36L1, SH3RF2, ABCA1, FYB1, PLPP1, LMNA, ERGIC1, ACTN4, EHF, ZNF750, AP4B1, TSC2, ARRDC2, PLXNA2, IL1B, KITLG, RIC1, ZBTB16, ALOX15B, HIVEP2, DUSP1, NXNL2, MYOF, MCTP1, ST8SIA1, ADRM1, ISYNA1, BCL2L1, NUDT4, ERRFI1, CLMB, BCAR3, SLC11A2, DICER1, IL17RE, IMPA2, KIAA0040, LETM2, ID1, MXRA7, LRIG3, RNF144B, AMMECR1L, CXCR4, KCNE4, JUN, DKK1, VSNL1, PDLIM1, SLC7A8, FANCE, ITGA6, COL8A1, CA2, CPE, PTPRE, CASP4, STK40, NECTIN1, CERS6, MAOA, BARX2, CDKN1A, FAT2, UGP2, SHB, VSIR, NEDD4, NIPAL4, ELF1, SMKR1, LRRC36, PPP3CA, MXI1, RAPH1, MAP2, KIAA0513, AMDHD1, BMP2, TXNRD1, ALOX5, CSF2, ABL2, PWWP2B, SH3TC1, ITPR3, CD55, ENTREP3, DUSP6, TAOK1, FHOD3, ITGAE, FAM89B, TFEB, HSF2BP, GNAI1, PDE7B, KLF4, HR, SIK1, PLEKHH3, TNS1, GULP1, TEDC1, RSPH6A, THRB, SLC38A4, EPAS1, TAOK3, PYGB, ZKSCAN2, CYTH1, ABCC10, FIRRM, LOX, MLPH, TAF3, ARPC2, CTNNAL1, EGLN3, JADE2, SNX22, PLCXD2, SOBP, RTN4, POC1B, PHC2, CCDC148, LIMCH1, RPS6KA2, CPM, PRDM1, NR3C2, NABP1, ADSS1, TSC22D3, BTG1, SPAG1, EYA4, NRP1, RALGDS, PCDHGA3, TNS2, DOCK5, NAMPT, YIF1B, SMAD3, PPP2R2A, DEPP1, CXCL1, TENT5A, SEMA5A, EPHB2, TTC16, HTRA1, PRKAG2, NR4A2, CBLB, EXT1, PTGR1, GPSM2, HPCAL1, TSSK3, RHOBTB3, BCOR, IQCN, RHOC, ETS2, ITPRIP, NRG1, MSX1, RREB1, DNM3, ITGA2, RASL11B, MDM2, PMEPA1, ZMYND8, PAG1, LHFPL6, MN1, PRSS23, CRIM1, SEC31B, BTG2, ARL4C, PDXK, NT5DC3, ALDH3A2, PLSCR1, CSRNP1, CMIP, SLC7A11, TNS4, MET, PDGFA, HIPK2, FOXO1, TNFAIP8, ATP9A, NEDD9, CITED2, RGS20, TRAF3IP2, CD9, SAT1, SELENOF, SMAP2, SHMT1, CAPN2, LYPD5, PSG4, CD7, LFNG, RNF152, TLR2, SLC16A4, BHLHE40, IL18, E2F7, MYNN, EDN2, SACK1A, COL18A1, BMP8A, MGLL, CCBE1, HES1, CLMP, GRB10, SSH1, GADD45B, LAMA3, CPD, POLE4, GRIA3, CST6, CDK6, FLOT2, NOTCH1, PHF12, CBLN3, ZYX, ITGB4, KLF10, SYT14, TBC1D2B, TPST2, LPAR3, TBXAS1, MYO1D, ETS1, APOL1, FAH, DUSP10, LMO3, IRAK2, ZNF608, DCBLD1, ACACA, MAML2, AGO4, NRP2, SLC25A23, FOXO3, UBASH3B, ZNF497, MFAP2, LDLRAD3, WNT9A, TIMP2, PCDH18, UNC5D, SLC16A3, DKK3, AHR, ADIRF, SMOC1, TMEM45A, NIBAN2, UPP1, VAV3, NFKBIZ, NDE1, KLF3, ADRB2, MERTK, MAP7D1, ADAMTSL4, GRHL1, NRCAM, IGFBP4, TPCN1, GPT2, IRF2BPL, PLXDC2, CDKN1C, PID1, SPSB1, SGK1, CEBPD, DHRS3, KCNJ2, TNFRSF6B, C1orf116, ACKR3, DENND2B, DIXDC1, KCNG1, DOCK4, SEMA4B, CDK20, INPP5A, RNF19B, TRAF4, F2R, IER5L, TNFRSF21, OSGIN2, ZP3, NUAK2, TBCK, FILIP1L, MAPK4, KCNMB4, LRRK2, TSKU, NHSL1, SLPI, ALDH3B1, MT1X, NFIL3, FTH1, DUSP5, TRPT1, IKZF2, RUNX2, ANKRD33B, LIPG, TGFBR3, ECE1, INHBA, CDC42EP4, TRIM8, ARSJ, PALM2AKAP2, LIMA1, LURAP1L, OSMR, PRRG2, RASEF, ADGRF4, THSD1, MYO1B, FRAS1, DPYD, LBH, STX10, TMEM51, IFITM1, FOS, ANGPT1, MME, FRMD6, CDCP1, GPR39, PEX2, OGFRL1, AKR1C3, RAB27B, RUNX1, BCL3, TPM1, DNAAF1, GABRE, FOXC2, PLXNB2, F3, MYCL, PCP4L1, BASP1, SPRY1, SCYL2, KANK1, EPHA2, SMAD7, ZCCHC14, YBX3, DDX20, NFRKB, VGLL3, IFNGR1, COL4A6, CDC25B, CYP39A1, HIBADH, NCS1, RGN, FSCN1, LHFPL2, TNIK, MARVELD1, PHLDA1, RIGI, APBB2, ADAM9, SLC22A3, TENT5B, EDN1, ADAMTSL1, RND3, PLK2, PIK3R3, VANGL1, SPATA6, HDAC7, FBXO32, IL18BP, IL22RA1, PTPN12, GAB3, CTXN1, SH2D3C, NTN4, GALNT2, FNBP1L, COL4A5, STOM, RNASE7, PLEKHG3, RAB31, HIF3A, TLE3, LIF, KLF5, LOXL2, TREM1, TMEM92, PTK2B, DENND3, CARD14, PCSK5, TBC1D9, RASSF5, EFEMP1, SYBU, FHL2, DUSP4, S100A9, EHBP1, KYNU, RFX2, MCF2L2, CBLC, IFI16, SEMA3C, PCBP4, DAB2, IRS2, VMP1, RBM47, THBS1, PHLDB1, SESN1, PHPT1, PDE4D, RAB38, CYP20A1, EFNB2, DNAI3, MEST, TRIM29, ATP1B1, RHOB, PNPLA7, YWHAZ, RXRA, CTBP2, RGCC, ELL2, STON2, FBXW7, GFOD1, SERINC2, CAV1, NEDD4L, B4GALT1, TMSB4X, AJM1, FAM222B, SOWAHC, IL1RAP, WNT7B, B4GALNT2, TP73, TGFA, LAMA5, PCSK9, OSR1, ZC3H12A, ALCAM, SDR16C5, RASA3, ANKRD52, BICC1, MYO10, EYA1, MOB3A, AJUBA, IZUMO4, ALDH1L1, TMEM232, CYP3A5, S100A13, DLG4, ITGB8, BIRC3, DNAH6, TSPAN5, ANXA2, EIF2B5, ELK3

Column: elife-63512-fig5-data1.xlsx-Sheet1-Unnamed_2
Caption: Lists of all active genes, 2XPI, and 2XIn genes
Genes (874): PRMT8, IRAG2, SACK1A, TRIB1, ZNF641, RARG, NIBAN2, CDH1, MSC, HRH1, CDC42EP1, KAT6B, KAZN, LMO4, SAMD1, AHNAK2, VHL, PDE4DIP, PTPN12, RGS20, KXD1, CEBPD, SMC3, SCNN1A, YWHAZ, EDN1, TENM4, GPRC5C, SRSF4, ETV6, TBX1, N4BP2, TP63, ANXA1, EPOP, SPX, IFITM3, LDLR, CCM2, SNAI2, EHBP1, TRIOBP, ALG13, CCND1, S100A4, SPACDR, TAGLN2, PRKCH, RBM47, MUC1, MAFG, APOL6, SPECC1, BCL9, SULF2, KRT18, GPNMB, ELF4, DNASE1L3, B4GALT1, ARL6IP5, WDR13, PLAU, GPR87, LAMA3, SOX12, TNFRSF1A, SHLD2, TNFSF10, ENKUR, DSG2, NCK1, CD160, NETO1, MAML2, RUNX1, ARSI, HOXD11, CSNK1E, ARL4C, PEAR1, ANXA2, TMEM187, TRIM47, GSDME, SLC25A45, SLPI, CAMK2D, TADA2B, NEDD4, ZNF697, GPC1, PRICKLE1, CDKN2A, RND3, E2F7, TM4SF1, CFAP58, KCTD12, CFAP251, CLDN1, EYA1, KLF3, KLRC2, SMAD7, RARB, PER2, AXL, PLEC, LOXL4, PRAG1, CXCL2, MITF, KRT7, KRT17, GATA6, FYB1, PLAUR, PTX3, BCL6, RAMP1, HMGA1, BASP1, MT1E, CARD14, CD109, CD7, SLC29A1, NR3C1, ABCA6, FZD8, LACC1, IFNGR1, RIPK4, ITPKC, SLC7A11, NEK8, B4GALNT2, ELK3, HES2, CYP1B1, SLC2A9, TXN, IRX3, ARL4A, RBMS1, BICDL1, ZFP36L1, RCN1, RNASE7, GLRX, TUBB6, ITPRIP, ADAM19, COL8A1, FOXN3, PALM2AKAP2, HMGB3, CMTM3, NFKB1, MICAL1, TLNRD1, RNF152, GPR39, SPEM1, DDX3X, PTPRZ1, CPNE8, FDX1, NEXN, TRIB2, IL11, HIF3A, MOB3B, MN1, TMT1A, BACE2, PCDHB13, SEMA3C, EDN2, PTPN14, PKP1, COL16A1, AGMO, ETS2, CCDC102B, DKK1, DGKZ, ATP1A1, CRYM, CMBL, TMUB2, ZNF217, ITGB7, GABARAPL1, ACVR1, AP5S1, APOBEC3H, HES1, DGKA, SLC9A9, TRIP6, CASP8, CCN2, PPP4R1, HOMER3, CCBE1, SH3RF2, BFSP1, PIK3IP1, MGLL, DSG3, FAM110B, CBR3, PRKAG2, EMP1, TGFBR2, CSF2, TRAK1, C1QTNF1, ARK2C, KRT16, CA12, GNAT1, GDF5, KLF6, TGFBR3, KIF26B, UNKL, STON2, KYNU, ETS1, ZC3H12A, FAT1, ARHGAP22, SLC39A8, BCL9L, PNKD, SOX4, GBP1, INAVA, BMP2, IL32, C1orf116, LATS2, ACSL4, TRAF3IP2, PTCHD4, EPHA2, GSDMC, PKP3, UBC, GPSM1, HNRNPF, EFEMP1, IDH3G, NR2F2, PXN, INHBA, BID, ZNF783, TNFRSF12A, VGLL3, CCDC57, MCC, TRAF5, TSPAN17, RMI1, TRMT61A, LIMA1, MAOA, UBTD1, CSTA, IRAK3, ZNF280D, FOSL1, ZNF414, RIPOR2, NNMT, RCC2, MTSS1, PTPRE, RASSF6, RIOK3, BCOR, FNDC3B, DUSP4, TNFAIP3, KRT19, FBLIM1, GALNT5, SH2D4A, IRF2BP2, SLC16A3, PLAT, S1PR5, ZNF787, IL1B, IGFBP3, LAMB3, AFF1, LITAF, JPH2, SPIRE1, HGSNAT, SLC6A8, DOCK9, SH2D5, PALMD, SERPINE2, TNIP1, HSPE1, SLC1A4, ADIRF, TP73, HDAC9, SOCS3, SPOCK2, GJB3, TFPI, PRODH, ARAP2, C3orf52, FTSJ1, MAB21L3, C11orf96, MYOF, GJB4, PPP1R3F, BMPER, SBNO2, LRRC71, SMS, MICALL1, MFSD2A, GSAP, TRIM35, ARHGAP24, TTC23L, COQ8B, CCDC71L, PAK6, B3GNT3, ANP32B, IL20RB, SDR16C5, ZNF22, MIA2, VIPR1, ANGPTL4, VGLL4, PRDM1, STAT6, SYTL1, G0S2, ZNF580, MEST, RAB31, CTBP2, TMEM200B, SEMA4B, BMF, PTP4A1, GNAI2, PRTFDC1, RCAN1, SPHK1, RHBDF2, SLC6A9, GAS6, LRRK2, POLR1G, LY6K, FST, CD59, HSPB1, STX3, STEAP3, SERPINE1, PHLDB2, DDX31, GLIPR1, CFLAR, SNX7, MAST4, LARP6, CLDN14, TNFRSF10A, BEST1, DHRS3, PLK2, CYYR1, ZNF274, SPTLC3, HDGF, SCMH1, MAFF, TENT5A, USP1, SIX2, ARHGEF40, ADAMTSL1, KLF7, CYB561A3, BCL3, IGF1R, FGF2, CBX5, ME1, FXYD5, SCCPDH, TM9SF4, FLRT2, ANGPTL2, SECTM1, TGIF1, SOX7, BBC3, ALOX5, ALDH3B1, ABCA1, PPARGC1A, POGZ, MPDU1, PDGFA, FAS, FZD6, CDCA7, TBC1D5, PGAM5, TOX, SRXN1, PPAN, CAVIN2, PIK3R1, LURAP1L, ZNF503, CDA, PMEPA1, FOXQ1, CTU2, HMGN3, DIS3L, DPH6, TMEM88, SELENOH, GALNT15, CEBPB, KCNN4, TFAP4, RDH13, ATP9B, CSRP1, PER1, ABLIM1, FBXW7, RHOV, ST3GAL1, MTFP1, SAMD4A, SLITRK6, COPS8, REPIN1, GSTO2, LRIG3, AMOTL2, SERINC2, SLC6A6, LTBP2, LRRC8A, PLP2, KLF13, GJA1, TINAGL1, TAB3, HTRA4, S100A16, BACH1, MROH8, CDK17, ANTXR1, CLXN, FIZ1, PELI2, CPED1, MEAK7, MYC, SLC37A2, CXCL1, ZNF608, UPP1, TNFRSF6B, SERPINF2, NREP, PPP1R13L, APOBEC3C, ATAD3A, GBP3, CITED2, DSP, AJUBA, NTNG1, BTBD19, GJB5, TAGLN, DUSP1, IFITM2, PLPP2, CFAP144, CA9, SMAD6, CFL2, CSGALNACT2, NFATC1, DBI, BHLHE40, ZC3H4, ENO1, LEKR1, RHOBTB1, NBL1, PEX5, PLIN2, WBP1L, HAS2, TSPO, P2RY2, CXCL8, DMPK, CD70, ADAM28, GULP1, ZNF385A, LTBP1, MRPL24, NFIB, FDXACB1, C6orf132, ABCC3, ELF3, EDNRA, BCAR3, MEI1, KLF10, ZFP36L2, TXNRD1, RANBP9, MME, VIM, SLC25A37, EGFR, SVIL, S100P, JUN, WNT7B, FPGS, TJP2, G6PD, CD44, PHLDA3, TRAF1, ZNF688, IL6, TFAP2A, SLC7A8, GNRH2, MIDN, CHST3, FERMT1, LGALSL, ADAM8, TBK1, TSPAN4, ALDH3A1, LAMA4, SERPINB13, MID1IP1, EGLN2, TP53BP2, MGST1, ACVR2B, TMEFF2, UCN2, GATAD2B, TM4SF19, B3GLCT, CROCC, PTK2B, CYP3A5, FHL2, NIBAN1, ABHD17C, FNTA, RUNX2, RAVER2, CCDC9, GBE1, RUSC2, FGFR2, BIRC3, PFDN2, SLC1A5, EHF, THRB, BRAT1, SYNPO, SACK1H, PPAN-P2RY11, TPM4, ADGRA3, TBC1D2, NR0B1, HNRNPUL1, TREM1, AHDC1, RGS17, PLPP3, CCDC13, PANX1, NOL3, RAB27B, ZNF750, TLL1, TWF1, PLEKHG4, TCF21, FASN, IL15, CAB39, S100A11, ZEB1, NDRG2, SLC75A1, TNFRSF21, NFIL3, RAET1E, ADM, DAPP1, SERPINB8, CST3, KRT14, GRK5, NUP50, YAP1, ALOX15B, ARMC10, SERPINA1, NT5E, C1RL, PCDH7, KCNJ2, ZDHHC9, PSG4, AKR1B1, PHACTR2, EPSTI1, PLXNB1, KRT5, TPBG, ZFAT, NEK6, IFI44L, KCTD1, TXLNA, UCHL1, MADD, ZNF341, SLC25A24, ANGPT1, NIPAL4, GDA, RGMB, CRABP2, ABL2, MAGI2, SPATS2L, SLC38A4, GPC6, TSPYL5, SERPINB1, SIRPA, VCAN, HOXB7, HAGHL, RNF145, AP2S1, TLR2, ENC1, CAPN2, DAB2, PTGES, CMIP, PPA2, SKIL, KCNJ15, SLC22A4, CREB3, PCDH18, SETBP1, GAS1, OTUD1, NDUFAF3, PDPN, HAPLN3, PCDHGC5, MAF, FBXO32, SNX33, GLI3, TPM1, C1S, ZFHX3, ZNF462, CLCF1, TGFB2, NUDT5, TYMP, TSKU, IRF2BPL, DUSP10, SPRY1, CAVIN3, WDR5, TMEM40, CAMK1D, S100A9, F3, AVPI1, HOPX, ACKR3, IL4R, SLC19A1, IL18, LPGAT1, THBD, SSH1, GDF15, CCN5, DNAJB2, TNC, TBXAS1, TNFRSF10C, ALS2CL, SPRED2, SPATA18, RNF144B, PAN3, KIAA0040, RNF217, PDLIM1, MTUS1, RASGRF2, CDH13, TNS2, TNFAIP2, BCAP29, LOX, B9D1, CSF3, GRAMD2A, FSTL3, PTGS2, INSYN2A, CASZ1, METTL1, USP49, EFNA5, TNFRSF10B, VEGFC, ACOT7, THOC6, B3GNT5, TSHZ3, NACC2, S100A5, IFIT3, AIMP2, SLC25A34, PDGFC, PCDHGA1, OSMR, TMSB4X, CDS1, ZBTB16, C20orf96, TSC22D3, HIPK2, SLC41A3, IRF6, ADSS2, LPAR1, MARCKS, S100A10, ACTA2, SAMSN1, NRP1, GNG11, WNT3A, CXCL3, KIF21A, HMGA2, RHOC, ALOXE3, CX3CL1, KRT6A, CFAP410, PVR, DSC3, ADGRE5, PHYHD1, UTS2B, RBMS3, RAPGEF3, TNS4, DGLUCY, NR1D1, ITGB8, FRMD6, SLC12A4, NFE2L2, PLEKHG5, IRX2, CNN2, AEN, SERPINB5, IFIT2, CCDC68, NRROS, ABLIM3, RIN2, AKR1C2, MECOM, OSGIN1, MARK2, AKR1C1, CLMP, ZNF219, CA2, SLC22A3, CAV1, PTHLH, CCDC50, AMPD3, NHS, ADAM32, PDK4, HSPA6, TEAD1, GADD45A, DSE, GALE, PDE4B, CAV2, PRDM5, SYT12, FLI1, DSEL, ADGRF4, MSLN, CCDC9B, PAICS, AKR1C3, TMEM216, JAK3, DEPP1, RAB36, SPTBN1, BCAT1, SLC43A3, ZC3H12C, CTSS, EREG, ERCC1, DDIT4
